Gene lists read by software from the paper's tables and supplementary files (Rummagene). Names were converted to human gene symbols, whatever the organism studied; row order is not kept.

Genes (5): FGFR2, MAP3K1, TOX3, NHS, LSP1
Column: v1.xml-Table_1-Gene_location

Paper: PMC2679694
